Source: Rummagene, which extracts columns of genes from supplementary tables. Genes are given as human symbols even where the study used another organism, and not in the table's order.

Genes (7): ANPEP, CD14, CD34, NT5E, PECAM1, PTPRC, THY1
Column: v1.xml-Table_1-Marker

Paper: PMC13604451
